Gene lists read by software from the paper's tables and supplementary files (Rummagene). Names were converted to human gene symbols, whatever the organism studied; row order is not kept.

Genes (20): BACH1, BATF, CEBPA, DDIT3, EHF, ELF1, ERG, ETS1, FLI1, GATA1, GATA2, IRF1, IRF2, IRF8, KLF3, NFE2, RUNX1, RUNX2, SP1, SPI1
Column: 13072_2018_Article_195.nxml--Transcription_factor
Caption: motifs that were significantly enriched (q-value ≤ 0.05) in the set of AREs (Table **4**)  Partial list of TFBS motifs enriched in AREs at different stages of hematopoiesisLSK (active)AP-1BACH1BATFCEBPCHOPNF-E2EHFELF1ERGETSETS1PU.1SpiBFLI1IRF1IRF2IRF8RUNX1RUNX2GATA1GATA2KLF3SP1

Paper: PMC5971425
